Gene lists read by software from the paper's tables and supplementary files (Rummagene). Names were converted to human gene symbols, whatever the organism studied; row order is not kept.

Genes (5): IL10 IL17A IL1B IL4 IL6
Column: IJHY2019-3159283.nxml--Interleukine
Caption: role in the development or progression of cardiovascular diseases such as HTN or atherosclerosis (**Table 1**)  Cytokines, cytokine receptors, and their vascular impact. HTA-arterial hypertension, ATS-atherosclerosis, ST-stroke, IM-myocardium infarction, CHD-coronary heart disease, AF-atrial fibrillation, CH-cardiac hypertrophy, LVD-left ventricule dilatation, HTP-pulmonary hypertension, UA-unstable angina, CHF-chronic heart failureIL-1α,βIL-4IL-6IL-10IL-17IL-23

Paper: PMC6521461
